Paper: PMC3782099
Gene lists read by software from the paper's tables and supplementary files (Rummagene). Names were converted to human gene symbols, whatever the organism studied; row order is not kept.

Column: v1.xml--Gene_name
Genes (5): GAPDH, CCL3, PTX3, TRAF6, TLR2
